Paper: PMC5922017
Gene lists read by software from the paper's tables and supplementary files (Rummagene). Names were converted to human gene symbols, whatever the organism studied; row order is not kept.

Column: 12864_2018_4657_MOESM7_ESM.txt--mRNA
Caption: reported that RNA integrity has a profound effect on measurements of gene expression levels [1**7**]  mRNA-miRNA Anti-Correlation Values Following Correction for RIN Bias. List of values describing anti-correlation between mRNA and miRNA pairs following application of a statistical correction for treatment related difference in RNA quality. (TXT 19 kb)
Genes (445): DOCK9, P4HB, CLIC4, MORF4L2, R3HDM2, PARD6G, ANTXR2, AP2A2, PFN1, IPPK, CSNK2A1, MEF2A, ZNRF2, PSD3, CWC27, RPS6KA5, TTC9, ANPEP, YY1, ANKRD33B, ISG20L2, UBN1, ESR1, PPIP5K2, TENT5A, ROBO1, USP6NL, ACER2, WIZ, APC, ZHX3, MAP1B, TASOR2, TMEM64, SRSF2, PHKA1, TNRC18, CAPN15, SIRPA, ANKRD46, BACH1, OGT, PAK6, MDM4, RALGDS, GSK3B, LMTK2, FZD7, MEGF9, ATXN1L, RAB6A, DAG1, SCD, PTAR1, FOXJ2, SMTNL2, CRELD1, IL6ST, TNKS, SLC7A11, GNPTG, FAM117B, SLC35B2, MAT2A, TSPAN14, TRIM36, PAX6, NDFIP1, PADI2, ATF3, GFI1, CENPF, HDAC1, IGF1R, GAN, ATXN2L, SLC38A2, COPG1, NFYA, MIX23, NUDT4, DNAJB12, BICD1, PRKCB, TMEM192, NSFL1C, TPPP, GXYLT1, EVA1A, FBXO3, NECTIN1, CCL20, RAP1B, GID4, RASA1, TXK, AKT3, DLG2, WASL, WWP1, ATG16L1, SOD2, AFF1, PDPK1, KLHL42, PANK3, FBXL17, PDCD4, OSBPL11, SOCS5, ZC3H12B, RYBP, ABCA1, TMSB4X, INPP5A, MGA, ACIN1, STOX2, CREBZF, IPMK, COBLL1, NETO2, PAG1, AGO4, NFIA, KBTBD6, GOLGA1, ATP2A2, ZFHX3, OSBP, FOXO3, FIGN, RALGAPA2, BBS10, HCFC1, MAP3K9, ZBTB20, PTPN11, PTPRD, CLOCK, SLC25A4, CYP1B1, LPCAT1, DDHD2, LUC7L3, THAP2, EMC2, ARID4A, NFIB, ASB7, PPP1R9A, MED14, SERTAD2, INO80D, LGR4, PFN2, NRIP1, OSBPL8, RABGAP1L, DYRK3, USP36, RALA, PEG3, MBD4, KIF5C, ATXN1, IKZF1, TLNRD1, REST, LCORL, RICTOR, WDR26, RGS2, TAB2, SEMA7A, ATP11B, TGFBR1, ACVR2B, KLHL23, ATP2B1, SRI, TSPAN12, TOM1L2, FXR1, E2F1, LRRC20, SOX6, RAC1, PHF19, PLAT, RNF150, TMTC3, FRS2, NAA30, CALM1, WDR37, PPFIA1, UBALD2, CNOT6, CMTM6, PTPDC1, SLC30A7, CEBPA, ATP13A3, ZFP36L2, HSP90B1, ITPR1, SMG1, TTF2, SMG5, OPN3, CYB5D1, RAPGEF6, ARL5B, UBTF, PTPN4, ANKRD28, RAB43, LBR, DGKE, YIPF6, PTGR3, HMGA1, SIVA1, EXOC5, STK39, PIM2, TEX261, JAG1, SECISBP2L, MSANTD4, STON2, SON, MYO9A, MRFAP1, NWD1, NFATC3, PDXK, PPP1R9B, MARCHF5, ZER1, SLC6A8, PIGR, FZD8, TNS3, EPM2AIP1, LCLAT1, HNRNPA0, DCAF10, FOXP1, TSPAN3, PHF14, TOR2A, KPNA4, ZFYVE21, RAD51, CAB39, TMEM184A, RGS5, EDEM3, ARFGAP2, CCNT2, ENTR1, HNRNPF, RMND5A, KRAS, SRPK1, ABCG1, KAT6B, YOD1, PURA, ARHGAP21, LRP2BP, GREM2, ATXN7, SOS1, TIMP3, TAF1D, GLCCI1, CDK6, EDEM1, METAP2, SKI, GRHL1, NUCKS1, FNDC3B, HIPK1, CADM3, GALNT3, AQP4, STRADB, CELF1, WDR55, EPHA7, MTMR12, PTP4A1, GAS2L3, STEAP3, ROCK1, RBM27, SUZ12, UBR3, KAT7, LAMP2, STAT3, PPTC7, KDM5A, AHCYL2, MRM3, F3, KAT6A, CPEB2, TSC22D2, VPS54, ESYT2, APBB3, AK3, PPP1R3D, TCF4, CPEB3, PAK2, SOAT1, TESK2, TAOK1, ZCCHC3, RNF214, FBXO38, TET3, SNX9, POLDIP3, EIF4EBP2, LRRC58, SLC24A2, NHLRC3, SNAI2, PPP1R14C, SIK1, MTF2, PRDM1, SIK2, SLC25A25, ARID1A, FOS, DSTN, NPTN, MYH10, PODXL, MDM2, TSKU, CASP2, ATG9A, KCTD15, KIF5B, MON2, XIAP, PPARA, STRN3, L3MBTL3, RNF170, KPNA2, IRAK1, PRDM16, NTRK2, SREK1, SZRD1, OGFR, YWHAB, JPH1, MBNL1, ANKRD17, MFHAS1, ROBO2, MAP3K2, NEK7, AP3M1, VEZT, TNRC6A, UQCRB, ATXN3, LZIC, PEX2, HSP90AA1, TMED5, SGSM1, IGFBP3, AKIRIN2, EIF2S1, THRA, MICAL3, LATS2, COXFA4, PLXNA2, CDCA4, FANCA, PUM1, KIF13A, CYB5B, EIF2AK2, LAMC1, BMAL1, PRKAR1A, DLG1, ARL6IP6, HEXA, FOXN2, TAL1, ZCCHC14, PER2, CLSTN1, PRSS16, RNF2, CHL1, FCHO2, STXBP5, CLASP2, LIMD2, LRRC59, HIPK3, FAM110B, SUGT1, CBX4, ADARB1, RNF111, DR1, NEDD4L, EML4, ANKRD12, ACSL4, CDC23, MAP3K3, STARD13, KCTD6, GPD1L, ENPP5, MOXD1, MLF2, LDHB, SCN3A, BTBD3, XPR1, PTPRG, AP1AR, PIK3R1, GOLT1B, SLC26A2

Column: 12864_2018_4657_MOESM3_ESM.txt--mRNA
Caption: RNAs revealed 4 distinct miRNA profiles (Fig. 2) and 6 distinct mRNA profiles (Fig. **3**)  mRNA-miRNA Anti-Correlation Values. List of values describing anti-correlation between mRNA and miRNA pairs. (TXT 24 kb)
Genes (567): CAMLG, ZBTB20, NAA30, MAP3K2, SLC6A8, XRCC5, ZER1, RNF2, SLC25A12, SPAG9, MOXD1, FRMD3, WDR55, KCTD6, UBN1, SOCS7, CBX3, NFYA, PLAT, PPP2CB, EPN2, ZC3H12B, SPHKAP, RBM27, LBR, NCKAP5, MAPK9, RABGAP1L, LRRC58, UGCG, IPMK, FOXJ2, NETO2, YWHAB, HCFC1, CAMK2D, MAP3K9, CRY2, RGS4, TTF2, CLMN, AQP4, RAB6A, LASP1, AK3, TSKU, FOS, DCUN1D3, AKT3, RPS6KB1, ARL5A, TASOR2, FOXK1, AP3S2, FZD6, OPN3, CEP19, TESK2, FCHO2, PIK3R1, FGF10, YES1, BTBD3, VCAN, AGPAT3, PPTC7, TCF4, MECP2, STEAP3, TMEM9B, SREK1, NCK2, NTPCR, SECISBP2L, SETD7, SIRT1, BTG2, KMT2A, CLCN3, AP2A2, CELF1, PHF19, MBNL1, STAM2, CPEB4, FZD1, STAT3, GID4, ROBO2, BEX3, POLDIP3, HSP90B1, KRAS, AP5M1, PPARA, ZNRF2, TXK, ADSS2, JPH1, DDX17, GREM2, ADD1, FAM110B, FZD8, CADM3, FBXO38, TRPS1, TENT4A, BRSK2, SOCS6, PTGR3, EXT1, TMEM192, SIRPA, MDM4, CEP43, STMN1, SH3GLB1, KPNA4, NOTCH1, NFIA, YOD1, SMTNL2, ESRP2, CCNT2, DEGS1, ARID1A, RNF214, CALR, FRS2, REST, RPRD1A, CNIH4, SCN8A, RNF141, TMEM63A, ITPKB, CYP1B1, ACIN1, RASL10B, SLC25A4, STON2, CTNND1, ANKRD17, TMED5, ABCA1, PURA, AGO1, RAB43, TENT5A, MAX, PPP3CA, EFNA5, FAM117B, TMEM245, E2F1, CAV1, SIVA1, SOAT1, GPD1L, LIPG, CPEB3, SLC30A7, STRN3, MYBL1, POLL, UBTF, MITF, R3HDM2, KAT6B, AKIRIN1, TSPAN3, PRDM2, NDFIP1, DOCK9, LIMD2, SLC7A5, MIDEAS, MAP3K1, EPM2AIP1, INO80, CDC73, PAG1, PBX2, SAMHD1, ATP2B1, OXTR, OPHN1, SLC4A2, ZBTB7A, SKI, ANPEP, STOX2, CBFB, PDCD4, NCOA5, NSD3, KLHL15, ENTR1, DYRK3, MAN1A2, DAG1, SAMD8, RPS6KA5, RANBP10, POLR1F, EXOC7, ZEB2, ARFGAP2, PHKA1, IGF1R, ZDHHC9, MRM3, ZFHX3, RALGAPA2, MGA, GMFB, PLXNA2, ARHGAP21, NEK7, TGFBR3, RALGDS, MBNL3, VEZT, MLEC, NET1, THSD7A, SLC7A11, AAMP, DSTN, HDAC11, ORC4, GLCCI1, MAT2A, CLDN12, FAF1, ALDH6A1, STK38, LRRC59, SZRD1, SOCS3, DLC1, TSPAN12, RYBP, EIF4EBP2, LPCAT1, PPP1R9A, EIF4ENIF1, MBD6, AGPS, NFIB, UFL1, C2CD2, GPRC5B, KLHL5, MYO10, FRAS1, RGS2, XPO7, PIK3CA, STRADB, FEM1C, VPS54, AGO3, GPRC5A, ADGRG2, ID4, NUCKS1, HNRNPA0, SLC6A6, RAB40C, MORF4L2, LZIC, CDS2, SMURF2, ANKRD33B, IRAK1, LCORL, TSC22D2, SRI, RNF170, CNOT6, PTPRG, USP36, LCLAT1, CYB5D1, ADD3, F3, CBX4, SP3, PRNP, THAP2, PANK1, PIM3, NSFL1C, CASP9, ATXN2L, DCAF10, KAT6A, MKRN1, PER2, RALGPS1, MSANTD4, EDEM3, GAS7, ATXN7, PRKAR1A, COXFA4, HIPK1, LIMCH1, ANKRD28, CLINT1, PTAR1, RICTOR, FZD7, GAN, CDC23, PTPRD, RAPGEF6, ATXN1, MYH10, CADM2, PSD3, CLASP2, RFX5, GLRX2, COBLL1, LDHB, BACH1, RBBP8, KCND3, DDX3X, MRPL35, MED14, ACOX1, TBCEL, TTC9, ARID4A, USP6NL, EGR1, KLHL42, SH3PXD2A, DNAJB12, ATP2A2, DLG1, ARHGAP23, NPTN, DLG2, NEURL1B, DGKE, KCTD15, DUSP6, DAPK1, UQCRB, SERTAD2, RAD54L2, MDM2, TIMP3, CREBZF, FBXO3, EMC2, CDK6, MTF2, HM13, GRHL1, SLC38A9, SYNJ1, SPOCK2, SLC37A3, RABAC1, DNAJC10, ATP13A3, KCNJ2, THRA, MTERF4, DPYSL2, PARD6G, CHD9, TAB2, CHL1, ADARB1, TMEM209, TCEA3, SLC38A2, JAG1, ADGRL3, SUGT1, SHC3, ZNG1A, STK39, TLR4, TMEM184A, CTC1, SPATA2, OGFR, ZCCHC3, SLC26A2, PPIP5K2, ANKRD12, TMEM64, CYP20A1, RNF111, PRKCB, CWC27, SLC12A5, IGFBP3, SOS1, SMG1, DMD, HDAC1, SCN3A, NRIP1, SNX9, ATG9A, GNPTG, PHF14, GLG1, KBTBD6, AP1AR, HSP90AA1, CALM1, MRFAP1, NWD1, IRS2, PEG3, PTEN, LAMP2, ISCU, RBM28, SON, PEX2, HIPK3, HELZ, LGR4, ARHGAP26, CWC25, DDN, ARL5B, FOXO3, DHX33, OTUD4, PSAP, SEMA4G, GAS2L3, SEPTIN11, PUM1, MID1IP1, TMEM178B, CHD7, GOLT1B, PAQR8, STK35, CHRDL1, RMND5A, WASL, BBS10, KLF5, ARF3, GET1, MBD2, RHOV, SH3D19, MFHAS1, MTMR12, BZW1, RAPH1, EDEM1, AGO4, SUZ12, STXBP5, GOLGA1, IL6ST, OGT, ATF6, ZHX3, INSIG1, RALA, YY1, SBK1, MEGF9, CDCA4, EGLN1, BSN, ZC3H12C, SGSM1, JAKMIP2, CYB5B, PTPN4, HBEGF, ARID5B, WNT11, MAP2K6, PPP1R3D, IQSEC3, PLEKHA3, TLNRD1, SNTB1, SLC35B2, CMTM6, FBXL17, SCD, SLC24A2, SDHAF2, YIPF6, PCDH15, SRSF2, ROCK1, ABCE1, UNC5D, ACSL4, EIF2S1, PGR, CFTR, NCSTN, ISG20L2, PPP1R14C, MAT2B, GNAQ, ABHD13, ABL2, SOX6, SP1, MIX23, SDC3, BMPR1A, WDR37, CEBPA, KIF5C, BMAL1, PDPK1, NFATC3, INO80D, PIM2, DR1, AKAP12, EIF2AK2, INIP, SLIT3, STARD13, GALNT3, APC, LIFR, KIF13A, ERBB4, ITPR1, PNMA2, NUDT19, TOR2A, INPP5A, NHLRC2, SAMD5, CLOCK, PRSS16, FIGN, KLF9, TAOK1, PANK3, ATF3, WDR26, PTPN11, MLF2, ZEB1, PPM1D, VAMP4, SIK1, NECTIN1, PPP1R13L
